Gene lists read by software from the paper's tables and supplementary files (Rummagene). Names were converted to human gene symbols, whatever the organism studied; row order is not kept.

Genes (11): ACTB, DDC, DRD1, GAPDH, MAP2, NES, NEUROD1, PINK1, PRKN, TH, VPS35
Column: Supplementary_File_2.docx-1-Gene_Symbol

Paper: PMC12604937
